Gene lists read by software from the paper's tables and supplementary files (Rummagene). Names were converted to human gene symbols, whatever the organism studied; row order is not kept.

Genes (1521): A2M, ABCA5, ABCB1, ABCC3, ABCG1, ABLIM3, ACAT2, ACE2, ACSF2, ACSL1, ACSL4, ACTN1, ADAM12, ADAM19, ADAMTS12, ADAMTS9, ADCY7, ADGRF1, ADGRF4, ADGRG6, ADRA2A, AFAP1, AFAP1L2, AFDN, AFP, AFTPH, AGFG2, AGO2, AGT, AHCTF1, AHNAK, AIF1L, AIG1, AK4, AKAP12, AKAP5, AKNA, AKR1B10, AKR1C2, AKR1C3, AKR1D1, AKT3, ALDH1A3, ALDH1B1, ALDH1L1, ALDH2, ALDH3A2, ALDH3B1, ALDH4A1, ALDH5A1, ALDH6A1, ALG2, ALPK2, AMBP, AMFR, AMN1, AMOT, AMOTL1, ANGPTL4, ANK2, ANKRD1, ANKRD13A, ANKRD52, ANKRD9, ANLN, ANP32E, ANXA11, ANXA13, AP1S2, AP4E1, APBA2, APCS, APLP1, APOA1, APOA2, APOA4, APOB, APOBEC3B, APOBR, APOC3, APOE, APOL2, APOL6, ARFGEF3, ARHGAP11A, ARHGAP29, ARHGAP40, ARHGEF10L, ARHGEF26, ARHGEF37, ARID3A, ARID3B, ARID5B, ARMC1, ARNT2, ARPC1A, ARSB, ARSD, ARSJ, ARVCF, ASAH1, ASCC3, ASF1B, ASGR1, ASL, ASNS, ASPM, ASS1, ATAD2, ATP11C, ATP13A3, ATP1B3, ATP2A3, ATP5F1A, ATP6V1B2, ATXN2L, AURKA, AURKB, AZIN1, B3GALT5, B3GNT3, B3GNT7, B4GALT6, BACH2, BAIAP2L2, BAMBI, BCAP31, BCAT1, BCL2L11, BGN, BHLHE41, BICC1, BICDL2, BID, BIRC3, BIRC5, BLCAP, BLM, BLTP2, BLVRB, BMP5, BMP7, BNIP2, BNIP3, BPNT2, BRD7, BRPF3, BTC, BTG1, BUB1, BUB1B, C12orf75, C14orf119, C14orf132, C1S, C1orf116, C2CD4C, C2orf72, C4BPA, C5orf24, C6orf141, C8orf34, CACHD1, CACNA1D, CAD, CADM1, CALCOCO1, CALD1, CAMSAP1, CAMSAP2, CANX, CAPN5, CAPRIN1, CASD1, CASP4, CAV2, CAVIN2, CBFB, CBLIF, CBS, CBX1, CBX5, CCAR1, CCDC28A, CCDC86, CCDC88A, CCDC97, CCDC9B, CCNA2, CCNB1, CCNB2, CCND1, CCNE1, CCNF, CCPG1, CCT2, CCT5, CCT6A, CCT7, CD109, CD63, CD82, CD9, CDC20, CDC25A, CDC27, CDC42EP1, CDC45, CDC6, CDCA4, CDCA7, CDCA8, CDCP1, CDH11, CDH12, CDH17, CDH2, CDHR5, CDIPT, CDK1, CDK6, CDKN1A, CDR2L, CDX1, CDX2, CEACAM6, CEBPB, CELSR2, CEMIP2, CENPE, CENPF, CENPH, CENPK, CENPN, CEP152, CEP70, CEP78, CER1, CERCAM, CERS2, CERS6, CFTR, CGA, CHAF1A, CHCHD10, CHD3, CHEK1, CHMP2A, CHP1, CHRDL1, CHST11, CHST4, CIT, CITED4, CKAP2, CKAP2L, CKAP4, CKAP5, CLCA1, CLCN4, CLCN5, CLDN10, CLDN2, CLDN6, CLDN7, CLGN, CLIC5, CLIP4, CLPTM1, CNBP, CNN1, CNN3, CNNM1, CNPPD1, CNTNAP2, COBLL1, COCH, COL12A1, COL3A1, COL4A1, COL4A2, COL4A5, COL4A6, COL5A2, COL6A1, COL8A1, CORO2A, COTL1, COX5B, COX7C, CPA4, CPB2, CPNE8, CPQ, CPT1C, CRABP2, CRACR2A, CREB5, CREG1, CRLF1, CRYL1, CSDE1, CSE1L, CSF3R, CSPP1, CSRP2, CTBP2, CTDNEP1, CTDSP2, CTDSPL, CTDSPL2, CTIF, CTNND1, CTNND2, CTPS1, CTSA, CTSB, CTSD, CTSO, CTSZ, CUL9, CX3CL1, CXCL1, CXCL17, CXCL2, CXCL3, CXCL6, CXCL8, CYFIP2, CYP1A1, CYP24A1, CYP26B1, CYP2B6, CYP2C18, CYP2S1, CYP3A5, CYP4V2, CYSTM1, CYTH3, DAAM2, DARS2, DAZAP2, DBF4, DBN1, DCAF11, DCBLD2, DDAH2, DDIT4, DDOST, DDRGK1, DDX21, DEFB1, DEK, DENND2A, DEPDC1, DESI1, DGKH, DHCR24, DHCR7, DHDDS, DHFR, DHRS3, DHRS9, DIAPH3, DICER1, DIO3, DIPK2A, DIXDC1, DKK1, DLAT, DLGAP5, DMRTA1, DNA2, DNAAF5, DNAJA1, DNAJB1, DNAJB5, DNAJC9, DNASE2, DNMT1, DNMT3B, DOCK6, DOK4, DOP1A, DPF3, DPP4, DPP7, DPY19L1, DPY19L4, DPYSL3, DPYSL5, DRAM1, DSC3, DSEL, DSG2, DSTN, DTX1, DUOXA2, DUSP5, E2F1, E2F2, E2F7, E2F8, EAF1, EBF4, EBP, ECE1, ECT2, EDN1, EEF1A1, EEF1A2, EEF2, EEIG1, EEPD1, EFNA5, EFNB2, EFR3B, EFS, EIF4A2, ELAPOR1, ELF4, ELF5, ELOVL6, EME1, EMP2, ENC1, ENPP5, ENTREP3, EPB41L2, EPCAM, EPHA4, EPHB2, EPRS1, EPS8L1, EPS8L3, ERAP1, ERCC6L, ERGIC3, ERICH5, ERLIN1, ERLIN2, ERV3-1, ESPL1, ETS1, EVL, EVPL, EWSR1, EXO1, EXOC3, EXTL2, EZH2, F10, F11R, F2, F2RL1, FADS1, FADS2, FAIM, FAM107B, FAM111B, FAM167A, FAM171B, FAM3B, FAM50B, FANCA, FANCI, FARSB, FAT4, FBLIM1, FBLN1, FBLN5, FBN3, FBXL5, FBXW4, FDFT1, FDPS, FEN1, FER, FER1L6, FERMT1, FGA, FGB, FGFBP1, FGFR2, FGL1, FIBIN, FICD, FIGNL1, FILIP1L, FIRRM, FKBP10, FLII, FLNC, FLOT1, FLVCR1, FN1, FNDC4, FOXM1, FOXQ1, FRAS1, FRMD6, FSTL1, FTH1, FTL, FUCA1, FURIN, FUT3, FUT9, FZD1, FZD3, G2E3, G3BP1, G6PD, GABARAPL1, GABRE, GABRP, GADD45G, GAS2L3, GAS7, GASK1B, GATD3, GBP2, GBP3, GCNT3, GCNT4, GDA, GFPT1, GFRA1, GGT1, GINS1, GINS2, GJA1, GJB1, GJC1, GK, GLDC, GLIPR1, GLIS3, GLMP, GLRB, GMFB, GMPS, GNB2, GNS, GOLIM4, GOLT1A, GOT1, GP2, GPC3, GPC6, GPM6B, GPR108, GPR137C, GPR157, GPRC5B, GPRC5C, GPRIN3, GPX2, GRAMD1B, GRB10, GRB14, GRK5, GRN, GSTA1, GSTK1, GSTP1, GTF3C4, GTPBP4, GTSE1, GUCD1, GYG2, H2AZ1, HACD3, HAPLN3, HAS2, HAVCR1, HBP1, HEBP2, HELLS, HELZ, HEPH, HES4, HHEX, HID1, HIF1A, HIP1R, HJURP, HK2, HKDC1, HLA-A, HLA-B, HLA-C, HLA-DQB1, HLA-E, HM13, HMGA2, HMGB1, HMGB3, HMGCR, HMGCS1, HMGCS2, HMMR, HNRNPA1, HNRNPA2B1, HNRNPA3, HNRNPH1, HNRNPH3, HNRNPK, HNRNPM, HNRNPR, HOGA1, HOXB6, HOXB7, HP, HPN, HPS1, HRK, HS1BP3, HS3ST1, HS3ST3B1, HS6ST2, HSD17B11, HSD17B2, HSP90AA1, HSPB1, HUNK, HYOU1, IARS1, ICA1, ICMT, IDH1, IDH2, IDUA, IFI35, IFIT2, IFITM1, IFITM2, IFNGR1, IGDCC3, IGF1R, IGF2, IGF2BP1, IGFBP1, IGFBP3, IGFBP5, IKZF2, IL11, IL17RE, IL1R1, ILDR1, ILRUN, INCENP, INHBA, IPO5, IPO7, IPO9, IQGAP3, IRF2, IRF2BP2, ITGA11, ITGA5, ITGA9, ITGAV, ITGB1, ITGB6, ITGB8, ITIH5, ITM2B, ITPR3, ITSN1, JADE1, JAG1, JAM2, JPT1, JPT2, JUND, KATNAL1, KCND2, KCNH7, KCNS3, KCTD12, KDM1A, KDM6A, KIF11, KIF14, KIF15, KIF18B, KIF1B, KIF20A, KIF22, KIF23, KIF2C, KIF4A, KIF5C, KIFC1, KIRREL1, KITLG, KLF7, KLF9, KLHDC7A, KLHL25, KNG1, KNL1, KNTC1, KPNA2, KPNB1, KRT15, KRT19, KRT23, KRT4, KRT5, KRT6A, KRT7, KRT80, KRT81, L1CAM, LAMA1, LAMB3, LAMC1, LAMP1, LAMP2, LAMP5, LARGE2, LBR, LCN2, LEFTY1, LETMD1, LGALS3BP, LGALS8, LGI4, LIF, LIMCH1, LIMD2, LIN28B, LIN52, LIPC, LIX1, LMNB1, LMO7, LNX2, LOXL2, LOXL4, LPIN2, LRRC17, LRRC4, LRRC8C, LRRN3, LSS, LTB, LTBP1, LTBR, LY6E, LYPD1, LZTS3, M6PR, MACF1, MAD2L1, MAFF, MAGI1, MALT1, MAN1A1, MAN2B1, MAP1LC3B, MAP3K20, MAP3K4, MAP7, MAPK6, MAPRE1, MARCHF9, MARVELD3, MAST2, MASTL, MBNL3, MBOAT2, MBOAT7, MCM2, MCM3, MCM4, MCM5, MCM6, MCM7, MCM8, MDK, MECOM, MELK, MEP1A, MEST, MET, METTL3, MEX3A, MFAP2, MGAT5, MGST1, MID1IP1, MID2, MIMS2, MINDY1, MKI67, MLEC, MLLT11, MMP1, MMP10, MMP7, MMP9, MOAP1, MOB1B, MOB3C, MPDZ, MPST, MPZL2, MRAS, MRTFA, MRTO4, MSI2, MSMO1, MSN, MSRB1, MTCL2, MTF2, MTHFD2, MTMR11, MUC13, MUC15, MUC20, MUC3A, MUC4, MVD, MVK, MXD1, MXI1, MYBL2, MYDGF, MYH9, MYL12A, MYL12B, MYL7, MYL9, MYO16, MYO5A, MYOM3, MZT1, NAA15, NAALADL2, NACA, NAE1, NAMPT, NAP1L1, NAP1L4, NAPA, NARS1, NASP, NBR1, NCALD, NCAPG, NCAPH, NCOA7, NCR3LG1, NCS1, NDC1, NEK10, NES, NETO2, NEU1, NEURL1B, NFE2L1, NFIB, NHERF2, NHS, NHSL1, NHSL3, NIBAN1, NIBAN2, NLRC5, NLRX1, NNAT, NOLC1, NOP53, NOP58, NPC1L1, NPC2, NPFFR2, NPPB, NQO2, NRARP, NREP, NRP2, NSD2, NSUN2, NT5DC2, NT5DC3, NTM, NTN4, NTRK2, NUAK2, NUCB1, NUCKS1, NUDT15, NUP107, NUP205, NUP210, NUP54, NUP98, NUS1, OAF, OCLN, ODF2, OLFM4, ONECUT1, ORAI2, ORC1, ORM1, OS9, OSBP, P4HB, PAFAH1B3, PAFAH2, PAICS, PAK5, PALLD, PANK1, PAPLN, PAPPA, PAQR9, PARM1, PARP1, PARP14, PARP9, PAXIP1, PBK, PBRM1, PCDH17, PCDH18, PCDHA12, PCLAF, PCLO, PCNA, PCSK2, PCSK9, PDE3A, PDE4D, PDE5A, PDGFA, PDGFB, PDGFD, PDIA4, PDIA6, PDPN, PDZRN3, PEA15, PEG10, PFKFB2, PGBD5, PGD, PGK1, PGM1, PGM2L1, PGM3, PGPEP1, PHF1, PHF11, PHF19, PHGDH, PHGR1, PHLDB1, PIEZO1, PIGS, PIK3C2A, PIK3C2G, PIK3IP1, PIK3R3, PIMREG, PIP5K1A, PITPNA, PKDCC, PKHD1, PKM, PKN3, PLA2G6, PLAAT3, PLAT, PLAU, PLAUR, PLCG2, PLCXD1, PLCXD3, PLEKHA2, PLEKHB1, PLEKHG4B, PLEKHH2, PLEKHO1, PLEKHS1, PLK1, PLK4, PLPP3, PLS3, PLSCR1, PLXNC1, PLXND1, PMEPA1, PNPLA2, PNPLA3, POC1A, POGLUT1, POGLUT3, POLA2, POLE, POLQ, POLR1G, POR, PPARG, PPAT, PPBP, PPDPF, PPFIBP1, PPIB, PPIC, PPP1R13L, PPP2CB, PPP2R1A, PRC1, PRDM1, PRDX3, PRICKLE1, PRKAA2, PRKDC, PRODH, PROSER1, PRPF8, PRPS1, PRR11, PRSS1, PRSS12, PRSS22, PRTG, PSAP, PSAT1, PSMB10, PSMD2, PSME4, PSRC1, PTGFRN, PTGR1, PTHLH, PTPN14, PTPRD, PTTG1, PURB, PVR, PXDC1, PXDN, PYCR1, PYGO1, QKI, QSER1, R3HDM1, RAB17, RAB25, RAB37, RAB38, RAB43, RAB6B, RACK1, RAD51AP1, RAI14, RALGAPA2, RAMP1, RANBP2, RAP1GAP, RAP2A, RAPGEF3, RARB, RASD1, RASGRP1, RASSF9, RB1, RBCK1, RBM47, RBMS3, RBMX, RBP1, RBPMS, RCC1, RCN2, RDX, RECQL, REG4, RETREG1, RETSAT, REX1BD, RFC3, RFC5, RFWD3, RGS2, RHBG, RHOBTB3, RHOF, RHOU, RHOV, RIF1, RIMS4, RMND5A, RND1, RNF10, RNF103, RNF144B, RNF19A, RNF19B, RNF213, RNF44, RNF6, RPL10, RPL12, RPL13, RPL13A, RPL18, RPL19, RPL24, RPL27A, RPL29, RPL31, RPL37, RPLP0, RPLP2, RPS12, RPS18, RPS8, RRAGC, RRAGD, RRBP1, RRM1, RRM2, RRP1B, RSPO3, RTKN2, RUSF1, S100A14, S100A2, S100A6, S1PR3, SAA1, SACS, SAMD14, SAMTOR, SAPCD2, SASS6, SAT1, SCARA3, SCARB2, SCD, SCD5, SCEL, SCGN, SCN1A, SCN9A, SCNN1A, SCPEP1, SCUBE3, SDC4, SDCBP2, SEC11C, SEC23A, SEC61A1, SECTM1, SEL1L, SEL1L3, SELENOI, SEMA3A, SEMA3C, SEMA3D, SEMA3E, SEMA4B, SEMA6A, SEMA6B, SEMA7A, SEPTIN11, SEPTIN8, SERBP1, SERINC2, SERPINA1, SERPINA5, SERPINA6, SERPINB6, SERPINE1, SERPINE2, SERPING1, SEZ6L2, SF3B3, SFTPA1, SFTPA2, SGO2, SGPP2, SH3PXD2A, SH3PXD2B, SHANK2, SHC2, SHFL, SHH, SHROOM1, SHROOM2, SIK1, SIL1, SKA1, SKIL, SKP2, SLBP, SLC12A2, SLC16A13, SLC16A2, SLC16A3, SLC16A7, SLC17A4, SLC18B1, SLC1A4, SLC20A1, SLC22A15, SLC25A23, SLC25A6, SLC2A14, SLC2A2, SLC2A3, SLC30A2, SLC35F1, SLC38A4, SLC39A10, SLC39A11, SLC39A14, SLC41A2, SLC43A3, SLC44A2, SLC44A3, SLC44A4, SLC4A4, SLC4A7, SLC5A6, SLC6A16, SLC7A1, SLC7A5, SLC7A6, SLCO2A1, SLFN11, SLFN13, SLFN5, SLIT3, SMAD7, SMARCA1, SMARCAD1, SMARCC1, SMC1A, SMC2, SMC4, SMIM14, SMO, SMTN, SMUG1, SNAI2, SNN, SNRPD1, SNTB1, SOD3, SORBS1, SORBS2, SORL1, SOS1, SOSTDC1, SOX11, SOX6, SP1, SP100, SP140L, SPAG5, SPAG9, SPARC, SPDL1, SPINK1, SPINT1, SPINT2, SPNS2, SPOCK2, SPP1, SPPL2B, SPRED1, SPRING1, SPTBN2, SPTSSB, SQLE, SRP9, SRPRA, SRRT, SRSF1, SRSF2, SRSF3, SRSF5, SRSF7, SS18, SSR2, SSR4, ST3GAL1, ST6GALNAC3, STARD10, STARD4, STAT2, STAT6, STC1, STC2, STK17B, STK38L, STMN1, STRA6, STS, STX3, STX7, STXBP6, SUCO, SULF2, SULT1B1, SULT1C2, SULT1E1, SUMF2, SUSD6, SUV39H2, SVIL, SYNE1, SYT13, SYTL2, TACC3, TAF10, TAGLN, TAGLN2, TAOK1, TAPBPL, TARDBP, TARS1, TBC1D22A, TBC1D8, TBC1D9, TBCD, TBX18, TBX3, TCERG1, TENM3, TESC, TEX15, TEX264, TFAM, TFAP2A, TFDP1, TFPI2, TGFA, TGFBR1, TGFBR3, TGM2, TGOLN2, THBS1, THBS2, THSD4, THTPA, TIAM1, TICRR, TIMELESS, TIMP2, TIMP3, TINAGL1, TIPARP, TJP2, TJP3, TLE5, TLN2, TM4SF4, TMBIM1, TMBIM6, TMC4, TMC5, TMED10, TMED4, TMED8, TMEM120A, TMEM127, TMEM156, TMEM167A, TMEM176A, TMEM37, TMEM43, TMEM59, TMEM63B, TMEM97, TMPO, TMPRSS4, TMSB15B, TMT1A, TMTC2, TNC, TNFAIP2, TNFAIP3, TNFRSF10B, TNFRSF19, TNFRSF1B, TNPO1, TNS3, TNS4, TOM1, TONSL, TOP2A, TOPBP1, TPCN1, TPD52L1, TPM1, TPM4, TPP1, TPX2, TRADD, TRAF1, TRAK1, TRHDE, TRIM16, TRIM24, TRIM28, TRIM68, TRIM69, TRIP13, TRIP6, TRO, TSC22D3, TSC22D4, TSPAN1, TSPAN12, TSPAN14, TSPAN18, TSPAN31, TTC22, TTC39A, TTC9, TTK, TTR, TTYH1, TUBA1A, TUBA1B, TUBB, TWSG1, TXN, TYMS, UACA, UBA2, UBAC2, UBALD2, UBASH3B, UBC, UBE2C, UBE2L6, UBE2N, UBE2V2, UBTD2, UBXN6, UCHL1, UCP2, UGT2B4, UNC5A, UNC93B1, UPK1B, USF2, USO1, USP1, USP9X, UTRN, VAMP8, VASH1, VAT1, VCL, VEGFA, VEGFC, VEPH1, VGLL1, VIM, VKORC1L1, VMA21, VMA22, VPS28, VRK1, VSTM2L, VTCN1, VTN, VWA1, VWA5A, VWA8, WDHD1, WDR43, WDR62, WDR91, WEE1, WHAMM, WIPI2, WNK2, WNK4, WNT5A, WSB1, WWC3, WWP2, XBP1, XIAP, XPO1, XPOT, XRCC2, XRCC5, YWHAG, ZBED2, ZBED3, ZBTB24, ZBTB7B, ZG16, ZHX3, ZMAT4, ZNF331, ZNF43, ZNF462, ZNF524, ZNF532, ZNF626, ZNF681, ZNF92, ZWILCH, ZWINT, ZXDB
Column: mmc4.xlsx-GW6471_treatment_shHIF1a-GW_gene; mmc4.xlsx-GW6471_treatment_shHIF1a-Sha_gene
Caption: involved in the glycolysis pathway are also downregulated in hPSC-AOs expressing shHIF1α (Figure 6G; **Table S4**)  Table S4. The RNA-seq profile of GW6471/chemotin treatment and GW6471 treatment/shHIF1α knockdown, related to Figure 6

Genes (1529): A2M, ABCA5, ABCB1, ABCC3, ABCG1, ABLIM3, ACACA, ACAT2, ACE2, ACSF2, ACSL1, ACSL4, ACTN1, ADAM12, ADAM19, ADAMTS12, ADAMTS9, ADCY7, ADGRF1, ADGRF4, ADGRG6, ADRA2A, AFAP1, AFAP1L2, AFDN, AFP, AFTPH, AGFG2, AGO2, AGT, AHCTF1, AHNAK, AIF1L, AIG1, AK4, AKAP12, AKAP5, AKNA, AKR1B10, AKR1C2, AKR1C3, AKR1D1, AKT3, ALDH1A3, ALDH1B1, ALDH1L1, ALDH2, ALDH3A2, ALDH3B1, ALDH4A1, ALDH5A1, ALDH6A1, ALG2, ALPK2, AMBP, AMFR, AMN1, AMOT, AMOTL1, ANGPTL4, ANK2, ANKRD1, ANKRD13A, ANKRD52, ANKRD9, ANLN, ANP32E, ANXA11, ANXA13, AP1S2, AP4E1, APBA2, APCS, APLP1, APOA1, APOA2, APOA4, APOB, APOBEC3B, APOBR, APOC3, APOE, APOL2, APOL6, ARFGEF3, ARHGAP11A, ARHGAP29, ARHGAP40, ARHGEF10L, ARHGEF26, ARHGEF37, ARID3A, ARID3B, ARID5B, ARMC1, ARNT2, ARPC1A, ARSB, ARSD, ARSJ, ARVCF, ASAH1, ASCC3, ASF1B, ASGR1, ASL, ASNS, ASPM, ASS1, ATAD2, ATP11C, ATP13A3, ATP1B3, ATP2A3, ATP5F1A, ATP6V1B2, ATXN2L, AURKA, AURKB, AZIN1, B3GALT5, B3GNT3, B3GNT7, B4GALT6, BACH2, BAIAP2L2, BAMBI, BCAP31, BCAT1, BCL2L11, BGN, BHLHE41, BICC1, BICDL2, BID, BIRC3, BIRC5, BLCAP, BLM, BLTP2, BLVRB, BMP5, BMP7, BNIP2, BNIP3, BPNT2, BRD7, BRPF3, BTC, BTG1, BUB1, BUB1B, C12orf75, C14orf119, C14orf132, C1S, C1orf116, C2CD4C, C2orf72, C4BPA, C5orf24, C6orf141, C8orf34, CACHD1, CACNA1D, CAD, CADM1, CALCOCO1, CALD1, CAMSAP1, CAMSAP2, CANX, CAPN5, CAPRIN1, CASD1, CASP4, CAV2, CAVIN2, CBFB, CBS, CBX1, CBX5, CCAR1, CCDC28A, CCDC86, CCDC88A, CCDC97, CCDC9B, CCNA2, CCNB1, CCNB2, CCND1, CCNE1, CCNF, CCPG1, CCT2, CCT5, CCT6A, CCT7, CD109, CD63, CD82, CD9, CDC20, CDC25A, CDC27, CDC42EP1, CDC45, CDC6, CDCA4, CDCA7, CDCA8, CDCP1, CDH11, CDH12, CDH17, CDH2, CDHR5, CDIPT, CDK1, CDK6, CDKN1A, CDR2L, CDX1, CDX2, CEACAM6, CEBPB, CELSR2, CEMIP2, CENPE, CENPF, CENPH, CENPK, CENPN, CEP152, CEP70, CEP78, CER1, CERCAM, CERS2, CERS6, CFTR, CGA, CHAF1A, CHCHD10, CHD3, CHEK1, CHMP2A, CHP1, CHRDL1, CHST11, CHST4, CIT, CITED4, CKAP2, CKAP2L, CKAP4, CKAP5, CLCA1, CLCN4, CLCN5, CLDN10, CLDN2, CLDN6, CLDN7, CLGN, CLIC5, CLIP4, CLPTM1, CNBP, CNN1, CNN3, CNNM1, CNPPD1, CNTNAP2, COBLL1, COCH, COL12A1, COL3A1, COL4A1, COL4A2, COL4A5, COL4A6, COL5A2, COL6A1, COL8A1, CORO2A, COTL1, COX5B, COX7C, CPA4, CPB2, CPNE8, CPQ, CPT1C, CRABP2, CRACR2A, CREB5, CREG1, CRLF1, CRYL1, CSDE1, CSE1L, CSF3R, CSPP1, CSRP2, CTBP2, CTDNEP1, CTDSP2, CTDSPL, CTDSPL2, CTIF, CTNND1, CTNND2, CTPS1, CTSA, CTSB, CTSD, CTSO, CTSZ, CUL9, CX3CL1, CXCL1, CXCL17, CXCL2, CXCL3, CXCL6, CXCL8, CYFIP2, CYP1A1, CYP24A1, CYP26B1, CYP2B6, CYP2C18, CYP2S1, CYP3A5, CYP4V2, CYSTM1, CYTH3, DAAM2, DARS2, DAZAP2, DBF4, DBN1, DCAF11, DCBLD2, DDAH2, DDIT4, DDOST, DDRGK1, DDX21, DEFB1, DEK, DENND2A, DEPDC1, DESI1, DGKH, DHCR24, DHCR7, DHDDS, DHFR, DHRS3, DHRS9, DIAPH3, DICER1, DIO3, DIPK2A, DIXDC1, DKK1, DLAT, DLGAP5, DMRTA1, DNA2, DNAAF5, DNAJA1, DNAJB1, DNAJB5, DNAJC9, DNASE2, DNMT1, DNMT3B, DOCK6, DOK4, DOP1A, DPF3, DPP4, DPP7, DPY19L1, DPY19L4, DPYSL3, DPYSL5, DRAM1, DSC3, DSEL, DSG2, DSTN, DTX1, DUOXA2, DUSP5, E2F1, E2F2, E2F7, E2F8, EAF1, EBF4, EBP, ECE1, ECT2, EDN1, EEF1A1, EEF1A2, EEF2, EEIG1, EEPD1, EFNA5, EFNB2, EFR3B, EFS, EIF4A2, ELAPOR1, ELF4, ELF5, ELOVL6, EME1, EMP2, ENC1, ENPP5, ENTREP3, EPB41L2, EPCAM, EPHA4, EPHB2, EPRS1, EPS8L1, EPS8L3, ERAP1, ERCC6L, ERGIC3, ERICH5, ERLIN1, ERLIN2, ERV3-1, ESPL1, ETS1, EVL, EVPL, EWSR1, EXO1, EXOC3, EXTL2, EZH2, F10, F11R, F2, F2RL1, FADS1, FADS2, FAIM, FAM107B, FAM111B, FAM167A, FAM171B, FAM3B, FAM50B, FANCA, FANCI, FARSB, FAT4, FBLIM1, FBLN1, FBLN5, FBN3, FBXL5, FBXW4, FDFT1, FDPS, FEN1, FER, FER1L6, FERMT1, FGA, FGB, FGFBP1, FGFR2, FGL1, FIBIN, FICD, FIGNL1, FILIP1L, FIRRM, FKBP10, FLII, FLNC, FLOT1, FLVCR1, FN1, FNDC4, FOXM1, FOXQ1, FRAS1, FRMD6, FSTL1, FTH1, FTL, FUCA1, FURIN, FUT3, FUT9, FZD1, FZD3, G2E3, G3BP1, G6PD, GABARAPL1, GABRE, GABRP, GADD45G, GAS2L3, GAS7, GASK1B, GATD3, GBP2, GBP3, GCNT3, GCNT4, GDA, GFPT1, GFRA1, GGT1, GINS1, GINS2, GJA1, GJB1, GJC1, GK, GLDC, GLIPR1, GLIS3, GLMP, GLRB, GMFB, GMPS, GNB2, GNS, GOLIM4, GOLT1A, GOT1, GP2, GPC3, GPC6, GPM6B, GPR108, GPR137C, GPR157, GPRC5B, GPRC5C, GPRIN3, GPX2, GRAMD1B, GRB10, GRB14, GRK5, GRN, GSTA1, GSTK1, GSTP1, GTF3C4, GTPBP4, GTSE1, GUCD1, GYG2, H2AZ1, HACD3, HAPLN3, HAS2, HAVCR1, HBP1, HEBP2, HELLS, HELZ, HEPH, HES4, HFE, HHEX, HID1, HIF1A, HIP1R, HJURP, HK2, HKDC1, HLA-A, HLA-B, HLA-C, HLA-DQB1, HLA-E, HM13, HMGA2, HMGB1, HMGB3, HMGCR, HMGCS1, HMGCS2, HMMR, HNRNPA1, HNRNPA2B1, HNRNPA3, HNRNPH1, HNRNPH3, HNRNPK, HNRNPM, HNRNPR, HOGA1, HOXB6, HOXB7, HP, HPN, HPS1, HRK, HS1BP3, HS3ST1, HS3ST3B1, HS6ST2, HSD17B11, HSD17B2, HSP90AA1, HSPB1, HUNK, HYOU1, IARS1, ICA1, ICMT, IDH1, IDH2, IDUA, IFI35, IFIT2, IFITM1, IFITM2, IFNGR1, IGDCC3, IGF1R, IGF2, IGF2BP1, IGFBP1, IGFBP3, IGFBP5, IKZF2, IL11, IL17RE, IL1R1, ILDR1, ILRUN, INCENP, INHBA, IPO5, IPO7, IPO9, IQGAP3, IRF2, IRF2BP2, ITGA11, ITGA5, ITGA9, ITGAV, ITGB1, ITGB6, ITGB8, ITIH5, ITM2B, ITPR3, ITSN1, JADE1, JAG1, JAM2, JPT1, JUND, KATNAL1, KCND2, KCNH7, KCNS3, KCTD12, KDM1A, KDM6A, KIF11, KIF14, KIF15, KIF18B, KIF1B, KIF20A, KIF22, KIF23, KIF2C, KIF4A, KIF5C, KIFC1, KIRREL1, KITLG, KLF7, KLF9, KLHDC7A, KLHL25, KNG1, KNL1, KNTC1, KPNA2, KPNB1, KRT15, KRT19, KRT23, KRT4, KRT5, KRT6A, KRT7, KRT80, KRT81, L1CAM, LAMA1, LAMB3, LAMC1, LAMP1, LAMP2, LAMP5, LARGE2, LBR, LCN2, LEFTY1, LETMD1, LGALS3BP, LGALS8, LGI4, LIF, LIMCH1, LIMD2, LIN28B, LIN52, LIPC, LIX1, LMNB1, LMO7, LNX2, LOXL2, LOXL4, LPIN2, LRRC17, LRRC4, LRRC8C, LRRN3, LSS, LTB, LTBP1, LTBR, LY6E, LYPD1, LZTS3, M6PR, MACF1, MAD2L1, MAFF, MAGI1, MALT1, MAN1A1, MAN2B1, MAP1LC3B, MAP3K20, MAP3K4, MAP7, MAPK6, MAPRE1, MARCHF9, MARVELD3, MAST2, MASTL, MBNL3, MBOAT2, MBOAT7, MCM2, MCM3, MCM4, MCM5, MCM6, MCM7, MCM8, MDK, MECOM, MELK, MEP1A, MEST, MET, METTL3, MEX3A, MFAP2, MGAT5, MGST1, MID1IP1, MID2, MIMS2, MINDY1, MKI67, MLEC, MLLT11, MMP1, MMP10, MMP7, MMP9, MOAP1, MOB1B, MOB3C, MPDZ, MPST, MPZL2, MRAS, MRTFA, MRTO4, MSI2, MSMO1, MSN, MSRB1, MTCL2, MTF2, MTHFD2, MTMR11, MUC13, MUC15, MUC20, MUC3A, MUC4, MVD, MVK, MXD1, MXI1, MYBL2, MYDGF, MYH9, MYL12A, MYL12B, MYL7, MYL9, MYO16, MYO19, MYO5A, MYOM3, MZT1, NAA15, NAALADL2, NACA, NAE1, NAMPT, NAP1L1, NAP1L4, NAPA, NARS1, NASP, NBPF10, NBR1, NCALD, NCAPG, NCAPH, NCOA7, NCR3LG1, NCS1, NDC1, NEK10, NES, NETO2, NEU1, NEURL1B, NFE2L1, NFIB, NHERF2, NHS, NHSL1, NHSL3, NIBAN1, NIBAN2, NLRC5, NLRX1, NNAT, NOLC1, NOP53, NOP58, NPC1L1, NPC2, NPFFR2, NPPB, NQO2, NRARP, NREP, NRP2, NSD2, NSUN2, NT5DC2, NT5DC3, NTM, NTN4, NTRK2, NUAK2, NUCB1, NUCKS1, NUDT15, NUP107, NUP205, NUP210, NUP54, NUP98, NUS1, OAF, OCLN, ODF2, OLFM4, ONECUT1, ORAI2, ORC1, ORM1, OS9, OSBP, P4HB, PAFAH1B3, PAFAH2, PAICS, PAK5, PALLD, PANK1, PAPLN, PAPPA, PAQR9, PARM1, PARP1, PARP14, PARP9, PAXIP1, PBK, PBRM1, PCDH17, PCDH18, PCDHA12, PCLAF, PCLO, PCNA, PCSK2, PCSK9, PDE3A, PDE4D, PDE5A, PDGFA, PDGFB, PDGFD, PDIA4, PDIA6, PDPN, PDZRN3, PEA15, PEG10, PFKFB2, PGBD5, PGD, PGK1, PGM1, PGM2L1, PGM3, PGPEP1, PHF1, PHF11, PHF19, PHGDH, PHGR1, PHLDB1, PIEZO1, PIGS, PIK3C2A, PIK3C2G, PIK3IP1, PIK3R3, PIMREG, PIP5K1A, PITPNA, PKDCC, PKHD1, PKM, PKN3, PLA2G6, PLAAT3, PLAT, PLAU, PLAUR, PLCG2, PLCXD1, PLCXD3, PLEKHA2, PLEKHB1, PLEKHG4B, PLEKHH2, PLEKHO1, PLEKHS1, PLK1, PLK4, PLPP3, PLS3, PLSCR1, PLXNC1, PLXND1, PMEPA1, PNPLA2, PNPLA3, POC1A, POGLUT1, POGLUT3, POLA2, POLE, POLQ, POLR1G, POR, PPARG, PPAT, PPBP, PPDPF, PPFIBP1, PPIB, PPIC, PPP1R13L, PPP2CB, PPP2R1A, PRAG1, PRC1, PRDM1, PRDX3, PRICKLE1, PRKAA2, PRKDC, PRODH, PROSER1, PRPF8, PRPS1, PRR11, PRSS1, PRSS12, PRSS22, PRTG, PSAP, PSAT1, PSMB10, PSMD2, PSME4, PSRC1, PTGFRN, PTGR1, PTHLH, PTPN14, PTPRD, PTTG1, PURB, PVR, PXDC1, PXDN, PYCR1, PYGO1, QKI, QSER1, R3HDM1, RAB17, RAB25, RAB37, RAB38, RAB43, RAB6B, RACK1, RAD51AP1, RAI14, RALGAPA2, RAMP1, RANBP2, RAP1GAP, RAP2A, RAPGEF3, RARB, RASD1, RASGRP1, RASSF9, RB1, RBCK1, RBM47, RBMS3, RBMX, RBP1, RBPMS, RCC1, RCN2, RDX, RECQL, REG4, RETREG1, RETSAT, REX1BD, RFC3, RFC5, RFLNA, RFWD3, RGS2, RHBG, RHEX, RHOBTB3, RHOF, RHOU, RHOV, RIF1, RIMS4, RMND5A, RND1, RNF10, RNF103, RNF144B, RNF19A, RNF19B, RNF213, RNF44, RNF6, RPL10, RPL12, RPL13, RPL13A, RPL18, RPL19, RPL24, RPL27A, RPL29, RPL31, RPL37, RPLP0, RPLP2, RPS12, RPS18, RPS8, RRAGC, RRAGD, RRBP1, RRM1, RRM2, RRP1B, RSPO3, RTKN2, RUSF1, S100A14, S100A2, S100A6, S1PR3, SAA1, SACS, SAMD14, SAMTOR, SAPCD2, SASS6, SAT1, SCARA3, SCARB2, SCD, SCD5, SCEL, SCGN, SCN1A, SCN9A, SCNN1A, SCPEP1, SCUBE3, SDC4, SDCBP2, SEC11C, SEC22B, SEC23A, SEC61A1, SECTM1, SEL1L, SEL1L3, SELENOI, SEMA3A, SEMA3C, SEMA3D, SEMA3E, SEMA4B, SEMA6A, SEMA6B, SEMA7A, SEPTIN11, SEPTIN8, SERBP1, SERINC2, SERPINA1, SERPINA5, SERPINA6, SERPINB6, SERPINE1, SERPINE2, SERPING1, SEZ6L2, SF3B3, SFTPA1, SFTPA2, SGO2, SGPP2, SH3PXD2A, SH3PXD2B, SHANK2, SHC2, SHFL, SHH, SHROOM1, SHROOM2, SIK1, SIL1, SKA1, SKIL, SKP2, SLBP, SLC12A2, SLC16A13, SLC16A2, SLC16A3, SLC16A7, SLC17A4, SLC18B1, SLC1A4, SLC20A1, SLC22A15, SLC25A23, SLC25A6, SLC2A14, SLC2A2, SLC2A3, SLC30A2, SLC35F1, SLC38A4, SLC39A10, SLC39A11, SLC39A14, SLC41A2, SLC43A3, SLC44A2, SLC44A3, SLC44A4, SLC4A4, SLC4A7, SLC5A6, SLC6A16, SLC7A1, SLC7A5, SLC7A6, SLCO2A1, SLFN11, SLFN13, SLFN5, SLIT3, SMAD7, SMARCA1, SMARCAD1, SMARCC1, SMC1A, SMC2, SMC4, SMIM14, SMO, SMTN, SMUG1, SNAI2, SNN, SNRPD1, SNTB1, SOD3, SORBS1, SORBS2, SORL1, SOS1, SOSTDC1, SOX11, SOX6, SP1, SP100, SP140L, SPAG5, SPAG9, SPARC, SPDL1, SPINK1, SPINT1, SPINT2, SPNS2, SPOCK2, SPON1, SPP1, SPPL2B, SPRED1, SPRING1, SPTBN2, SPTSSB, SQLE, SRP9, SRPRA, SRRT, SRSF1, SRSF2, SRSF3, SRSF5, SRSF7, SS18, SSR2, SSR4, ST3GAL1, ST6GALNAC3, STARD10, STARD4, STAT2, STAT6, STC1, STC2, STK17B, STK38L, STMN1, STRA6, STS, STX3, STX7, STXBP6, SUCO, SULF2, SULT1B1, SULT1C2, SULT1E1, SUMF2, SUSD6, SUV39H2, SVIL, SYNE1, SYT13, SYTL2, TACC3, TAF10, TAGLN, TAGLN2, TAOK1, TAPBPL, TARDBP, TARS1, TBC1D22A, TBC1D8, TBC1D9, TBCD, TBX18, TBX3, TCERG1, TENM3, TESC, TEX15, TEX264, TFAM, TFAP2A, TFDP1, TFPI2, TGFA, TGFBR1, TGFBR3, TGM2, TGOLN2, THBS1, THBS2, THSD4, THTPA, TIAM1, TICRR, TIMELESS, TIMP2, TIMP3, TINAGL1, TIPARP, TJP2, TJP3, TLE5, TLN2, TM4SF4, TMBIM1, TMBIM6, TMC4, TMC5, TMED10, TMED4, TMED8, TMEM120A, TMEM127, TMEM156, TMEM167A, TMEM176A, TMEM37, TMEM43, TMEM59, TMEM63B, TMEM97, TMPO, TMPRSS4, TMSB15B, TMT1A, TMTC2, TNC, TNFAIP2, TNFAIP3, TNFRSF10B, TNFRSF19, TNFRSF1B, TNPO1, TNS3, TNS4, TOM1, TONSL, TOP2A, TOPBP1, TPCN1, TPD52L1, TPM1, TPM4, TPP1, TPX2, TRADD, TRAF1, TRAK1, TRHDE, TRIM16, TRIM24, TRIM28, TRIM68, TRIM69, TRIP13, TRIP6, TRO, TSC22D3, TSC22D4, TSPAN1, TSPAN12, TSPAN14, TSPAN18, TSPAN31, TTC22, TTC39A, TTC9, TTK, TTR, TTYH1, TUBA1A, TUBA1B, TUBB, TWSG1, TXN, TYMS, UACA, UBA2, UBAC2, UBALD2, UBASH3B, UBC, UBE2C, UBE2L6, UBE2N, UBE2V2, UBTD2, UBXN6, UCHL1, UCP2, UGT2B4, UHRF1, UNC5A, UNC93B1, UPK1B, USF2, USO1, USP1, USP9X, UTRN, VAMP8, VASH1, VAT1, VCL, VEGFA, VEGFC, VEPH1, VGLL1, VIM, VKORC1L1, VMA21, VMA22, VPS28, VRK1, VSTM2L, VTCN1, VTN, VWA1, VWA5A, VWA8, WDHD1, WDR43, WDR62, WDR91, WEE1, WHAMM, WIPI2, WNK2, WNK4, WNT5A, WSB1, WWC3, WWP2, XBP1, XIAP, XPO1, XPOT, XRCC2, XRCC5, YWHAG, ZBED2, ZBED3, ZBTB24, ZBTB7B, ZG16, ZHX3, ZMAT4, ZNF331, ZNF43, ZNF462, ZNF524, ZNF532, ZNF626, ZNF681, ZNF92, ZWILCH, ZWINT, ZXDB
Column: mmc4.xlsx-GW6471_treatment_shHIF1a-GW_gene_name; mmc4.xlsx-GW6471_treatment_shHIF1a-Sha_gene_name

Genes (36): ADM, ADRA1B, ARNT, CDKN1A, COPS5, CUL2, EIF4E, EIF4EBP1, ELOB, ELOC, EPO, FOXP3, GPI, HMOX1, IGF2, IL6, IL6R, KDM1A, MDM2, MET, NCOA1, NOS2, PKM, RACK1, RAN, RBX1, RORC, RPS6, SAT1, SAT2, SERPINE1, STAT3, STUB1, TF, VHL, VIM
Column: mmc3.xlsx-GW6471_vs_DMSO_hPSC-AOs-HIF_pathway_in_DE_list_of_GW6471_v_s_DMSO_treated_hPSC-AOs; mmc3.xlsx-HIF1_KD_hPSC-AOs-HIF_pathway_in_DE_list_of_hPSC-AOs_carrying_shHIF1alpha_v_s_hPSC-Aos_carrying_scramble_shRNA; mmc3.xlsx-GW6471_vs_DMSO_hPSC-COs-HIF_pathway_in_DE_list_of_GW6471_v_s_DMSO_treated_hPSC-COs
Caption: hPSC-AOs clustered separately. Volcano plot (Figure 4C) and Ingenuity pathway analysis (IPA; Figure 4D; **Table S2**)  Table S2. HIF pathway in DE list, related to Figure 4

Genes (42): ARPP19, AURKB, BOD1, BUB1, BUB1B, BUB3, CCNB1, CDC20, CDK1, CENPA, CENPC, CENPE, CENPT, DSN1, ENSA, ESPL1, INCENP, KAT5, KIF2C, KNL1, KNTC1, MAD1L1, MASTL, MIS12, NDC80, NEK2, NSL1, NUF2, PLK1, PMF1, PPP1R7, PTTG1, SKA1, SKA2, SKA3, SPC24, SPC25, SPDL1, TTK, ZW10, ZWILCH, ZWINT
Column: mmc3.xlsx-GW6471_vs_DMSO_hPSC-AOs-Kinetochore_metaphase_signaling_pathway
Caption: hPSC-AOs clustered separately. Volcano plot (Figure 4C) and Ingenuity pathway analysis (IPA; Figure 4D; **Table S2**)  Table S2. HIF pathway in DE list, related to Figure 4

Genes (7): CDC25A, CDK2, CDK4, CDKN1A, RB1, RBL1, SKP2
Column: mmc3.xlsx-GW6471_vs_DMSO_hPSC-AOs-Estrogen-mediated_S-phase_Entry
Caption: hPSC-AOs clustered separately. Volcano plot (Figure 4C) and Ingenuity pathway analysis (IPA; Figure 4D; **Table S2**)  Table S2. HIF pathway in DE list, related to Figure 4

Genes (12): CDC45, CDC6, CDC7, CDT1, CHEK2, DBF4, ORC1, ORC2, ORC3, ORC4, ORC5, ORC6
Column: mmc3.xlsx-GW6471_vs_DMSO_hPSC-AOs-Cell_Cycle_Control_of_Chromosomal_Replication
Caption: hPSC-AOs clustered separately. Volcano plot (Figure 4C) and Ingenuity pathway analysis (IPA; Figure 4D; **Table S2**)  Table S2. HIF pathway in DE list, related to Figure 4

Paper: PMC8516798
